Source: Rummagene, which extracts columns of genes from supplementary tables. Genes are given as human symbols even where the study used another organism, and not in the table's order.

Genes (259): ABCF1 ABLIM2 AFG2B AKT2 ALDH4A1 ANK1 ANK2 ANKRD30BL ANKRD54 AOPEP APOLD1 ARB2A ARHGEF11 ARIH1 ARL10 ARL15 ARPP21 ARRB1 ASH1L ASTN1 ATAD2 ATF2 ATG4D ATP11C ATP2B2 ATP5MK AVL9 B9D1 CACNG8 CALCR CCAR1 CCDC186 CCNB1IP1 CDC20B CDC37 CDC73 CFAP43 CHLSN CHM CHPF2 CHRM2 CIT CLCN5 CLMB COL17A1 COL27A1 COL3A1 COL7A1 COPZ1 COXFA4L3 CPE CPSF1 CTDSP1 CTDSP2 CTDSPL DALRD3 DAPK3 DCAF6 DDIT3 DENND1A DGCR8 DHX30 DIS3L2 DMD DNAJC5 DNMT3A DPY19L1 EEFSEC EGFL7 EHMT1 EIF2B5 EIF4A2 EIF4G3 EIF4H ELMO1 EML2 EP300 EPCAM ERBB4 EVL FADS1 FAM184A FAM78B FAM89A FBXL18 FBXL7 FGF13 FOCAD FOXP1 FSTL1 FSTL4 FUT8 GABRA3 GABRE GALNT10 GATAD2A GDF5 GIPR GPC1 GRID1 GRM8 GULP1 HNRNPK HOXA9 HOXB3 HOXD3 HS3ST3A1 HTR2C HUWE1 IGF2 INS-IGF2 IRAK1 ITCH JMJD1C KANSL2 KIAA1217 KIF15 KLHL25 KLHL3 KRIT1 LEMD1 LIMA1 LIN7A LMBRD2 LMTK1 LPP LRMDA LRP1 LYST MAP2K4 MCM7 MEGF6 MEST MGA MGAT4B MICAL3 MRE11 MYH6 MYH7 MYH7B MYO1E MYO5C NALF1 NAV1 NDE1 NELFA NELFE NFYC NOP56 NOS1AP NR2F2 NRDC NSRP1 NVL PANK1 PANK2 PANK3 PCDH15 PDE2A PDE4D PIGL PKD1 PLEC PLEKHJ1 POFUT1 PPARGC1B PPFIA1 PPIL2 PPP3CA PRKCA PRKG1 PTK2 PTPRN PTPRN2 PYROXD2 R3HDM1 RAB3GAP2 RASSF3 RBPMS2 RCL1 REXO1 RGS22 RIPOR3 RNF130 RPS6KA1 RPS6KA2 RTCA RTN4R RUBCN SCD5 SCRIB SEC24B SEMA3F SEMA4G SEPTIN6 SERINC4 SGCZ SH3TC2 SHOC2 SKA2 SKAP1 SLC25A13 SLC25A15 SLIT2 SLIT3 SMC4 SND1 SOX7 SP4 SPATA13 SPINK8 SREBF1 SREBF2 SRSF2 SSH1 ST8SIA4 STRBP STRN3 SUPT3H SVIL SYT1 TAF1D TAF4 TANGO2 TECR TENM4 TLE3 TLN2 TMEM164 TMEM232 TMEM245 TMEM258 TMEM42 TNIK TNKS TOP3B TP63 TPST2 TRPM1 TRPM3 TTF2 TUFT1 UBAC2 UCKL1 UGT8 VGLL1 VPS39 VWA5B2 WDR82 WIPI1 WLS WWP2 XKR6 ZFR ZNF141 ZNF207 ZNF385B ZNF766 ZRANB2
Column: pone.0023854.s003.txt--OverlappingGenes
Caption: protein-coding genes to identify intragenic miRNAs, putatively transcribed from the coding gene promoter [see **Table S1**]  miRNAs genomic localization. Table S1 includes miRNAs genomic localization and host genes.(TXT)  Click here for additional data file

Genes (263): ABCF1 ABLIM2 AFG2B AKT2 ALDH4A1 ANK1 ANK2 ANKRD54 AOPEP APOLD1 ARB2A ARHGEF11 ARIH1 ARL10 ARPP21 ARRB1 ASH1L ASTN1 ATAD2 ATF2 ATG4D ATP11C ATP2B2 ATP5MK AVL9 B9D1 C1QTNF9 C1orf226 CACNG8 CALCR CCAR1 CCDC186 CCNB1IP1 CCPG1 CDC20B CDC37 CDC73 CFAP43 CHLSN CHM CHPF2 CHRM2 CIT CLCN5 CLMB COL17A1 COL27A1 COL3A1 COL7A1 COPZ1 COXFA4L3 CPE CPSF1 CTDSP1 CTDSP2 CTDSPL DALRD3 DAPK3 DCAF6 DDIT3 DENND1A DGCR8 DHX30 DIS3L2 DMD DNAJC5 DNMT3A DPY19L1 EEFSEC EGFL7 EHMT1 EIF2B5 EIF4A2 EIF4G3 EIF4H ELMO1 EML2 EP300 EPCAM ERBB4 EVL FADS1 FAM184A FAM78B FAM89A FBXL18 FBXL7 FGF13 FOCAD FOXP1 FSTL1 FSTL4 FUT8 GABRA3 GABRE GALNT10 GATAD2A GDF5 GIPR GPC1 GRID1 GRM8 GULP1 HNRNPK HOXA9 HOXB3 HOXB7 HOXD3 HS3ST3A1 HTR2C HUWE1 IGF2 INS INS-IGF2 IRAK1 ITCH JMJD1C KANSL2 KIAA1217 KIF15 KLHL25 KLHL3 KRIT1 LEMD1 LIMA1 LIN7A LMBRD2 LMTK1 LPP LRMDA LRP1 LYST MAP2K4 MCM7 MEGF6 MEST MGA MGAT4B MICAL3 MRE11 MYH6 MYH7 MYH7B MYO1E MYO5C NALF1 NAV1 NDE1 NELFA NELFE NFYC NOP56 NOS1AP NR2F2 NRDC NSRP1 NVL PANK1 PANK2 PANK3 PCDH15 PDE2A PDE4D PI4KA PIGL PINX1 PKD1 PLEC PLEKHJ1 POFUT1 PPARGC1B PPFIA1 PPIL2 PPP3CA PRKCA PRKG1 PTK2 PTPRN PTPRN2 PYROXD2 R3HDM1 RAB3GAP2 RASSF3 RBPMS2 RCL1 REXO1 RGS22 RIPOR3 RNF130 RPS6KA1 RPS6KA2 RTCA RTN4R RUBCN SCD5 SCRIB SEC24B SEMA3F SEMA4G SEPTIN6 SERINC4 SGCZ SH3TC2 SHOC2 SKA2 SKAP1 SLC25A13 SLC25A15 SLIT2 SLIT3 SMC4 SND1 SOX7 SP4 SPATA13 SPINK8 SREBF1 SREBF2 SRSF2 SSH1 ST8SIA4 STRBP STRN3 SUPT3H SVIL SYT1 TAF1D TAF4 TANGO2 TECR TENM4 TLE3 TLN2 TMEM164 TMEM245 TMEM258 TMEM42 TNIK TNKS TOP3B TP63 TPST2 TRPM1 TRPM3 TTF2 TUFT1 UBAC2 UCKL1 UGT8 VGLL1 VPS39 VWA5B2 WDR82 WIPI1 WLS WWP2 XKR6 ZFR ZNF141 ZNF207 ZNF385B ZNF766 ZRANB2
Column: pone.0023854.s003.txt--Symbol

Paper: PMC3166117
